Source: Rummagene, which extracts columns of genes from supplementary tables. Genes are given as human symbols even where the study used another organism, and not in the table's order.

Genes (5): IFIH1, NLRP3, OAS2, OAS3, SMOC1
Column: fmolb-11-1426129.nxml-TABLE_1-Unnamed_0

Paper: PMC11266732
